Paper: PMC11178506
Gene lists read by software from the paper's tables and supplementary files (Rummagene). Names were converted to human gene symbols, whatever the organism studied; row order is not kept.

Column: JCB_202311035_TableS1.xlsx-Table_S1A-Unnamed_1
Genes (18): ANGEL1, ARID1B, ARSJ, FOXP3, MTMR11, NR2F2, PIK3CD, POMT2, PPP6C, RELL1, RUSC1, SCRN3, SSR3, TMEM74B, TOMM34, TRAF3IP2, ZDHHC14, ZNF750

Column: JCB_202311035_TableS1.xlsx-Table_S1B-Unnamed_1
Genes (5): ANGEL1, CEP290, MTMR11, TOMM34, ZNF750

Column: JCB_202311035_TableS2.xlsx-Table_S2A_POMT2-Table_S2_Results_from_the_CRISPR_screens_on_the_Ub-GPS-N24mer_clones_as_analyzed_by_MAGeCK; JCB_202311035_TableS2.xlsx-Table_S2B_RUSC1-Unnamed_0; JCB_202311035_TableS2.xlsx-Table_S2C_SCRN3-Unnamed_0
Genes (834): ABTB1, ABTB2, ABTB3, AFF4, AHR, AIRE, AMBRA1, AMFR, ANAPC1, ANAPC10, ANAPC11, ANAPC13, ANAPC2, ANAPC4, ANAPC5, ANAPC7, ANKFY1, ANKIB1, ANKRD39, ANKRD9, APPBP2, AREL1, ARIH1, ARIH2, ARK2C, ARMC5, ARNT, ASB1, ASB11, ASB12, ASB13, ASB15, ASB16, ASB17, ASB18, ASB2, ASB4, ASB5, ASB6, ASB7, ASB8, ASB9, ATG16L1, ATRX, AVP, BACH1, BACH2, BARD1, BAZ1A, BAZ1B, BAZ2A, BAZ2B, BCL6, BCL6B, BECN1, BFAR, BIRC2, BIRC3, BIRC7, BMI1, BRAP, BRCA1, BRWD1, BTBD1, BTBD10, BTBD16, BTBD17, BTBD18, BTBD19, BTBD2, BTBD3, BTBD6, BTBD7, BTBD8, BTBD9, BTRC, CBL, CBLB, CBLL1, CBLL2, CBX4, CCIN, CCNB1IP1, CCNF, CDC16, CDC20, CDC23, CDC26, CDC27, CDCA3, CGRRF1, CHD4, CHD5, CHFR, CIAO1, CISH, CNOT4, COP1, CORO6, CORO7, CRBN, CUL1, CUL2, CUL3, CUL4A, CUL4B, CUL5, CUL7, CUL9, DCAF1, DCAF10, DCAF11, DCAF12, DCAF13, DCAF15, DCAF16, DCAF17, DCAF5, DCAF6, DCAF7, DCAF8, DCST1, DDA1, DDB1, DDB2, DEF8, DET1, DPF1, DPF2, DPF3, DTL, DTX1, DTX2, DTX3, DTX3L, DTX4, DZIP3, ECT2L, EED, ELOA, ELOB, ELOC, ENC1, ERCC8, FANCL, FBH1, FBXL12, FBXL13, FBXL14, FBXL15, FBXL16, FBXL17, FBXL18, FBXL19, FBXL2, FBXL20, FBXL22, FBXL3, FBXL4, FBXL5, FBXL6, FBXL7, FBXL8, FBXO10, FBXO11, FBXO15, FBXO16, FBXO17, FBXO2, FBXO21, FBXO22, FBXO24, FBXO25, FBXO27, FBXO28, FBXO3, FBXO30, FBXO31, FBXO32, FBXO33, FBXO34, FBXO36, FBXO38, FBXO39, FBXO4, FBXO40, FBXO41, FBXO42, FBXO43, FBXO44, FBXO45, FBXO46, FBXO47, FBXO48, FBXO5, FBXO6, FBXO7, FBXO8, FBXO9, FBXW11, FBXW12, FBXW2, FBXW4, FBXW5, FBXW7, FBXW8, FBXW9, FEM1A, FEM1B, FEM1C, FZR1, G2E3, GAN, GLMN, GMCL1, GNB2, GPR75-ASB3, GRWD1, GTF2H2, GZF1, HACE1, HECTD1, HECTD2, HECTD3, HECTD4, HECW1, HECW2, HERC1, HERC2, HERC3, HERC4, HERC5, HERC6, HIC1, HIC2, HLTF, HOXB4, HUWE1, IBTK, IHO1, IKZF1, INTS12, IRF2BP1, IRF2BP2, ITCH, IVNS1ABP, JADE1, JADE2, JADE3, KAT6A, KAT6B, KATNB1, KBTBD11, KBTBD12, KBTBD13, KBTBD2, KBTBD3, KBTBD4, KBTBD6, KBTBD8, KCNA1, KCNA10, KCNA2, KCNA3, KCNA4, KCNA5, KCNA6, KCNA7, KCNB1, KCNB2, KCNC1, KCNC2, KCNC4, KCND1, KCND2, KCND3, KCNF1, KCNG1, KCNG2, KCNG3, KCNG4, KCNRG, KCNS1, KCNS2, KCNS3, KCNV1, KCNV2, KCTD1, KCTD10, KCTD11, KCTD12, KCTD13, KCTD14, KCTD15, KCTD16, KCTD17, KCTD18, KCTD19, KCTD2, KCTD20, KCTD21, KCTD3, KCTD4, KCTD5, KCTD6, KCTD7, KCTD8, KCTD9, KDM1B, KDM2A, KDM2B, KDM4B, KDM5B, KDM5C, KDM5D, KDM7A, KEAP1, KLHDC10, KLHDC2, KLHDC3, KLHL1, KLHL10, KLHL11, KLHL12, KLHL13, KLHL14, KLHL15, KLHL17, KLHL18, KLHL2, KLHL20, KLHL21, KLHL22, KLHL23, KLHL24, KLHL26, KLHL27, KLHL28, KLHL29, KLHL3, KLHL30, KLHL31, KLHL32, KLHL33, KLHL34, KLHL35, KLHL36, KLHL38, KLHL4, KLHL40, KLHL41, KLHL42, KLHL5, KLHL6, KLHL7, KLHL8, KLHL9, KMT2B, KMT2C, KMT2D, LGALS3BP, LITAF, LNX1, LNX2, LONRF1, LONRF2, LONRF3, LRR1, LRRC14, LRRC28, LRRC41, LRRC42, LRRC58, LRSAM1, LTN1, LZTR1, MAEA, MAP3K1, MDM2, MDM4, MECOM, MED8, METAP2, MEX3A, MEX3B, MEX3C, MEX3D, MGRN1, MIB1, MIB2, MID1, MID2, MKRN1, MKRN2, MKRN3, MNAT1, MSL2, MTF2, MTMR8, MUL1, MYCBP2, MYLIP, MYNN, NABP1, NABP2, NACC1, NACC2, NEDD4, NEDD4L, NEURL1, NEURL1B, NEURL2, NEURL3, NFX1, NFXL1, NHLRC1, NLE1, NOSIP, NSD1, NSD2, NSD3, NSMCE1, NSMCE2, NUP43, OBI1, OSTM1, PAAF1, PAFAH1B1, PATZ1, PCGF1, PCGF2, PCGF3, PCGF5, PCGF6, PCMTD1, PCMTD2, PDZRN3, PDZRN4, PELI1, PELI2, PELI3, PEX10, PEX12, PEX2, PHF1, PHF10, PHF11, PHF12, PHF13, PHF14, PHF19, PHF2, PHF20, PHF20L1, PHF21A, PHF21B, PHF23, PHF3, PHF5A, PHF6, PHF7, PHF8, PHIP, PHRF1, PIAS1, PIAS2, PIAS3, PIAS4, PJA1, PJA2, PLAG1, PLAGL1, PML, POC1B, PPARA, PPIL2, PRAME, PRAMEF1, PRAMEF10, PRAMEF11, PRAMEF12, PRAMEF14, PRAMEF17, PRAMEF18, PRAMEF19, PRAMEF20, PRAMEF25, PRAMEF7, PRKN, PRPF19, PWP1, PYCARD, RAB40A, RAB40B, RAB40C, RACK1, RAD18, RAG1, RAPSN, RBBP4, RBBP5, RBBP6, RBBP7, RBCK1, RBX1, RC3H1, RC3H2, RCBTB1, RCBTB2, RCHY1, RFFL, RFPL1, RFPL2, RFPL3, RFPL4A, RFPL4B, RFWD3, RHOBTB1, RHOBTB2, RHOBTB3, RICTOR, RING1, RLF, RLIM, RMND5A, RMND5B, RNF10, RNF103, RNF11, RNF111, RNF112, RNF113A, RNF113B, RNF114, RNF115, RNF121, RNF122, RNF123, RNF125, RNF126, RNF128, RNF13, RNF130, RNF133, RNF135, RNF138, RNF139, RNF14, RNF141, RNF144A, RNF144B, RNF145, RNF146, RNF148, RNF149, RNF150, RNF151, RNF152, RNF157, RNF166, RNF167, RNF168, RNF169, RNF17, RNF170, RNF175, RNF180, RNF181, RNF182, RNF183, RNF185, RNF186, RNF187, RNF19A, RNF19B, RNF2, RNF20, RNF207, RNF208, RNF212, RNF212B, RNF213, RNF214, RNF215, RNF216, RNF217, RNF220, RNF222, RNF223, RNF224, RNF225, RNF24, RNF25, RNF26, RNF31, RNF32, RNF34, RNF38, RNF39, RNF4, RNF40, RNF41, RNF43, RNF44, RNF5, RNF6, RNF7, RNF8, RNFT1, RNFT2, RSPRY1, SCAF11, SH3RF1, SH3RF2, SH3RF3, SHKBP1, SHPRH, SIAH1, SIAH2, SIAH3, SKIC8, SKP1, SKP2, SLX4, SMU1, SMURF1, SMURF2, SNRNP40, SOCS1, SOCS2, SOCS3, SOCS4, SOCS5, SOCS6, SOCS7, SPOP, SPOPL, SPSB1, SPSB2, SPSB3, SPSB4, STUB1, SYNGAP1, SYTL4, SYVN1, TBL1X, TBL1XR1, TLE1, TLE2, TLE3, TMEM129, TMF1, TNFAIP1, TOP2B, TOPORS, TRAF2, TRAF3, TRAF3IP2, TRAF4, TRAF5, TRAF6, TRAF7, TRAIP, TRIM10, TRIM11, TRIM13, TRIM14, TRIM15, TRIM17, TRIM2, TRIM21, TRIM22, TRIM23, TRIM24, TRIM25, TRIM26, TRIM27, TRIM28, TRIM29, TRIM3, TRIM31, TRIM32, TRIM33, TRIM34, TRIM35, TRIM36, TRIM37, TRIM39, TRIM4, TRIM40, TRIM41, TRIM42, TRIM43, TRIM44, TRIM45, TRIM46, TRIM47, TRIM48, TRIM49, TRIM49B, TRIM5, TRIM50, TRIM51, TRIM52, TRIM55, TRIM56, TRIM58, TRIM59, TRIM6, TRIM60, TRIM61, TRIM62, TRIM63, TRIM64, TRIM65, TRIM67, TRIM68, TRIM69, TRIM7, TRIM71, TRIM72, TRIM73, TRIM77, TRIM8, TRIM9, TRIML1, TRIML2, TRIP12, TRPC4AP, TTC3, TULP4, UBE3A, UBE3B, UBE3C, UBE3D, UBE4A, UBE4B, UBOX5, UBR1, UBR2, UBR3, UBR4, UBR5, UBR7, UHRF1, UHRF2, UNK, UNKL, VHL, VPS11, VPS18, VPS41, VPS8, WDR12, WDR24, WDR26, WDR5, WDR53, WDR59, WDR5B, WDR76, WDR82, WDSUB1, WDTC1, WSB1, WSB2, WWP1, WWP2, XIAP, ZBTB1, ZBTB10, ZBTB11, ZBTB12, ZBTB14, ZBTB16, ZBTB17, ZBTB18, ZBTB2, ZBTB20, ZBTB21, ZBTB22, ZBTB24, ZBTB25, ZBTB26, ZBTB3, ZBTB32, ZBTB33, ZBTB34, ZBTB35, ZBTB37, ZBTB38, ZBTB39, ZBTB4, ZBTB40, ZBTB41, ZBTB42, ZBTB43, ZBTB44, ZBTB45, ZBTB46, ZBTB47, ZBTB48, ZBTB49, ZBTB5, ZBTB6, ZBTB7A, ZBTB7B, ZBTB7C, ZBTB8A, ZBTB8B, ZBTB9, ZC3HC1, ZER1, ZFPL1, ZFTRAF1, ZFYVE19, ZMIZ1, ZMIZ2, ZMYND11, ZNF280A, ZNF341, ZNF511, ZNF521, ZNF598, ZNRF1, ZNRF3, ZNRF4, ZSWIM2, ZSWIM5, ZSWIM6, ZSWIM8, ZXDC, ZYG11A, ZYG11B

Column: JCB_202311035_TableS3.xlsx-Table_S3-Unnamed_1
Genes (142): ACSS3, ADCY4, ADCY5, ANGEL1, ANKS1B, AQP11, ARFIP2, ARHGEF10, ARID1B, ARSB, ARSJ, ART4, ATP5ME, ATP6AP1, BAIAP3, BAZ1B, C1QTNF4, C8G, CD46, CDKN3, CEACAM21, CEACAM4, CEACAM6, CEACAM8, CHL1, CHST11, CLEC4C, CMC2, COL11A1, COL18A1, CPN2, CR1L, CYP26C1, DCAF16, DCAF17, DDO, DDR1, DNAJC7, ELP5, EVI2B, EZH1, FAM3B, FAXC, FBXL22, FCER1A, FCRLB, FGF9, FOXP3, FSTL3, FUT6, GAL3ST1, GBP3, GFOD1, GNA12, GZMH, HACD4, HPS4, HYAL3, IL33, ITGA7, LAIR1, LRRC8A, LRRC8C, MAD1L1, MERTK, MRTFA, MTURN, NAPSA, NFATC2, NOTCH1, OLFM3, P4HA3, PCK1, PEG3, PFAS, PGPEP1L, PIAS2, PINLYP, PIWIL4, PLD3, PLEKHG6, PLXND1, PMVK, PPP1R13B, PPP2R2B, PRKCQ, PRODH2, PRRC2C, PRSS2, PRSS3, PSG11, PSG4, PSG6, PTAFR, PTPRE, PTTG1IP, RBM3, RELL1, RFLNA, RHOU, ROBO3, RPL7A, SCRN3, SH2D2A, SLC25A47, SLC33A1, SLC39A1, SLC47A1, SLX1B, SRD5A3, SRP54, TAF1, TCP11, TENT4B, TEX19, THSD1, TLE3, TMED6, TMEM128, TMEM210, TMEM216, TMEM260, TMEM74B, TOMM34, TP53I13, TRABD2A, TRAF3IP2, TRMT112, TSHR, TSPY3, TSPY8, TTC29, TXNIP, UBR4, XXYLT1, ZDHHC12, ZFTRAF1, ZNF253, ZNF429, ZNF506, ZNF750, ZNF92

Column: JCB_202311035_TableS6.xlsx-Table_S6B-Unnamed_1
Genes (151): ACER3, ADRB3, AK2, ALOX5, ANGEL1, ANKS1B, AQP11, ARID1B, ARSJ, ATP6AP1, BAALC, BAZ1B, C10orf53, C4orf51, CA9, CCNYL1, CDCA8, CENATAC, CEP290, CFAP276, CHL1, CIZ1, COBLL1, CRIP2, DCAF17, DNAJB6, DNMT3A, EIF2A, ENPEP, EYA2, FADS1, FAM241B, FAXC, FBXO9, FCRLA, FEM1B, FGF20, FGF9, FOXP3, GNA12, GOT1, GPC2, GRM4, HEATR9, HES5, HESX1, HIPK2, HPS4, HS3ST3A1, IP6K2, IRGQ, ITGA7, ITSN1, KIR2DL4, LILRA5, LRFN3, LSP1, LUC7L2, MAGEC2, MIER3, MORC2, MRPS22, MSX1, MTMR11, MTR, NAPSA, NAT14, NAT8, NFATC2, NFATC4, NOB1, NPSR1, NR1H3, NR2F2, NR4A3, NTNG2, P2RX7, PAF1, PAQR6, PARVB, PCK1, PCK2, PDE11A, PDE4A, PFAS, PI4KB, PIK3CA, PIK3CD, PINLYP, PIWIL4, PLEKHB1, PMVK, PPP1R15A, PPP6C, PRODH2, PRR5, PRRC2B, QRICH2, RBM3, RBP5, RELL1, RNASE13, RPL7A, RPS6KA2, SCD, SCO1, SCRN3, SEMA5B, SFXN4, SH2D3C, SH3PXD2B, SLC16A1, SLC33A1, SLC34A2, SLC39A1, SLCO2B1, SPATS1, SRP54, SSR3, STEAP3, STXBP1, SYPL1, SYT4, TAFA5, TBR1, TCP11, TLE3, TM7SF2, TMEM128, TMEM64, TMEM74B, TNFSF13, TOMM34, TRAF3IP2, TRAPPC14, TRIM13, UBD, USP48, VPS35L, WNT16, ZFP90, ZFTRAF1, ZFYVE19, ZNF337, ZNF365, ZNF485, ZNF510, ZNF724, ZNF74, ZNF750, ZNF80
